Source: Rummagene, which extracts columns of genes from supplementary tables. Genes are given as human symbols even where the study used another organism, and not in the table's order.

Genes (13): PPFIA2, COMP, BMP6, FMOD, ASPN, SSTR1, MYBPC1, SRD5A2, HMGB2, SLC22A3, CD38, C2, SMOC1
Column: 12885_2021_8021_MOESM3_ESM.xlsx-LogFC-sig-gene-tcga-risk-Contigs_mapped_to; 12885_2021_8021_MOESM3_ESM.xlsx-LogFC-sig-gene-icgc-risk-Contigs_mapped_to
Caption: reference-free signatures had excellent cross-validation performance on the discovery set (AUC of 0.84 and 0.9**3**)  Additional file 3 Contents and expression characteristics of all signatures in the discovery and validation datasets

Genes (15): GMNN, CAMK2N1, COL3A1, PTPRN2, GTSE1, TROAP, CD38, HOPX, UGT2B15, ANO7, SRD5A2, MYBPC1, SLC22A3, SFRP4, EFNA2
Column: 12885_2021_8021_MOESM3_ESM.xlsx-LogFC-sig-contig-tcga-risk-Contigs_mapped_to

Genes (12): ANO7, SRD5A2, PTPRN2, UGT2B15, TROAP, EFNA2, SLC22A3, CAMK2N1, GMNN, HOPX, MYBPC1, CD38
Column: 12885_2021_8021_MOESM3_ESM.xlsx-LogFC-sig-contig-icgc-risk-Contigs_mapped_to

Genes (8): FEV, RRM2, ALS2CL, BRSK1, TSPAN1, ALB, HMGCS2, DDC
Column: 12885_2021_8021_MOESM3_ESM.xlsx-LogFC-sig-gene-tcga-relapse-Contigs_mapped_to; 12885_2021_8021_MOESM3_ESM.xlsx-LogFC-sig-gene-icgc-relapse-Contigs_mapped_to; 12885_2021_8021_MOESM3_ESM.xlsx-LogFC-sig-gene-stelloo-relapse-Contigs_mapped_to

Genes (10): KLK2, PDLIM5, KLK3, AR, SPDEF, ZNF382, ISYNA1, GALNT7, RTN4, HNRNPK
Column: 12885_2021_8021_MOESM3_ESM.xlsx-LogFC-sig-contig-tcga-relapse-Contigs_mapped_to

Genes (9): KLK3, SPDEF, ZNF382, GALNT7, HNRNPK, ISYNA1, KLK2, PDLIM5, RTN4
Column: 12885_2021_8021_MOESM3_ESM.xlsx-LogFC-sig-contig-icgc-relapse-Contigs_mapped_to

Genes (192): TPT1, ITGBL1, CCK, PBX1, ZFP36, ADPGK, ACTG2, OAS2, GLDC, NUF2, IGFBP3, IQGAP3, BGN, PLOD1, MMP11, HMGB2, KCNQ2, APLNR, SRD5A2, UPK1A, PAGE4, RAI14, TPM2, ADRA2C, SLC22A1, MALL, SMC4, EDN3, POSTN, FAM13C, PLPPR4, GSTM2, SYNM, KIF14, RAPGEF1, CBX2, BCL2L14, PTPRN2, DUOXA1, TSPAN1, ZWILCH, EDARADD, CST2, SLC22A3, CGA, PPFIA2, RUMY4, S1PR4, NPR3, HMGCS2, AZGP1, ABLIM1, SHCBP1, NCAPD3, CAMK2N1, AR, FLNC, DUSP1, HNRNPK, SERPINA3, MT2A, ASPA, PCBP3, TROAP, CPVL, LTBP2, SSTR1, AHRR, SYNPO2, DLGAP5, PTTG1, DTL, DDC, CENPE, ELN, FBLN5, RUMY2, DES, CDC6, GTSE1, SFRP4, HOXC6, TMEM132E, EFNA2, BUB1, SPDEF, KLK3, RABGAP1, MYLK, WNT5A, UBE2C, NKX2-1, THBS2, ASPN, ST3GAL1, SPAG1, AEBP1, NAAA, DUOX1, TAOK3, FLNA, PCDH7, LAMB3, GDF3, COL1A1, MYT1, F10, TUBB2B, CCNE2, FOS, FOXS1, UPK3B, LDAH, CD38, ZNF382, ABCC11, ABCC5, PLPP3, LYVE1, ZYG11A, PGC, ALB, ITGA5, LRFN2, PCP4, TUBB, ESM1, FSTL3, UGT2B15, ALCAM, MFAP4, FBP1, STC2, ACTA2, KCNA3, PDGFRB, ISYNA1, IGSF1, NFIB, FMOD, MB, HOPX, DPP4, SMOC1, ST6GAL1, GALNT7, ALS2CL, EPPK1, BRSK1, BTG2, FEV, MYBPC1, AKAP19, TPX2, NR4A1, KLK2, MYL9, COMP, GSN, TNIP1, CRY2, CLEC4F, MYH11, COL3A1, SORBS1, MYBL2, CNN1, SPARC, RRM2, FGF14, CHGA, HCAR1, NUSAP1, PDGFB, PROK1, CENPF, LASP1, SOD2, RTN4, COL1A2, ITPR3, PRC1, CRIP1, GOLGA7B, GMNN, MSMB, PDLIM5, GLB1L3, ZNF467, PACSIN3, ANO7, CATSPER2
Column: 12885_2021_8021_MOESM2_ESM.xlsx-Full_Table-Gene
Caption: Figure 4c shows the **2**  Additional file 2 Published PCa risk and relapse signatures. Genes in common between published and this publication’s signatures

Paper: PMC8040209
